Paper: PMC11268620
Gene lists read by software from the paper's tables and supplementary files (Rummagene). Names were converted to human gene symbols, whatever the organism studied; row order is not kept.

Column: pcbi.1012302.s011.docx-0-Kinasea
Genes (22): ABL1, AKT2, BRAF, CDK2, CSF1R, EGFR, FGFR1, IGF1R, KDR, KIT, LCK, MAPK1, MAPK10, MAPK14, MAPKAPK2, MET, PLK1, PTK2, ROCK1, SRC, TGFBR1, WEE1

Column: pcbi.1012302.s012.xlsx-512MSA_Models-Kinase
Genes (456): AAK1, ABL1, ABL2, ACVR1, ACVR1B, ACVR1C, ACVR2A, ACVR2B, ACVRL1, AKT1, AKT2, AKT3, ALK, AMHR2, ANKK1, ARAF, AURKA, AURKB, AURKC, AXL, BLK, BMP2K, BMPR1A, BMPR1B, BMPR2, BMX, BRAF, BRSK1, BRSK2, BTK, BUB1, BUB1B, CAMK1, CAMK1D, CAMK1G, CAMK2A, CAMK2B, CAMK2D, CAMK2G, CAMK4, CAMKK1, CAMKK2, CAMKV, CASK, CDC42BPA, CDC42BPB, CDC42BPG, CDC7, CDK1, CDK10, CDK11A, CDK11B, CDK12, CDK13, CDK14, CDK15, CDK16, CDK17, CDK18, CDK19, CDK2, CDK20, CDK3, CDK4, CDK5, CDK6, CDK7, CDK8, CDK9, CDKL1, CDKL2, CDKL3, CDKL4, CDKL5, CHEK1, CHEK2, CHUK, CILK1, CIT, CLK1, CLK2, CLK3, CLK4, CSF1R, CSK, CSNK1A1, CSNK1A1L, CSNK1D, CSNK1E, CSNK1G1, CSNK1G2, CSNK1G3, CSNK2A1, CSNK2A2, CSNK2A3, DAPK1, DAPK2, DAPK3, DCLK1, DCLK2, DCLK3, DDR1, DDR2, DMPK, DSTYK, DYRK1A, DYRK1B, DYRK2, DYRK3, DYRK4, EGFR, EIF2AK2, EIF2AK3, EPHA1, EPHA10, EPHA2, EPHA3, EPHA4, EPHA5, EPHA6, EPHA7, EPHA8, EPHB1, EPHB2, EPHB3, EPHB4, EPHB6, ERBB2, ERBB3, ERBB4, ERN1, ERN2, FER, FES, FGFR1, FGFR2, FGFR3, FGFR4, FGR, FLT1, FLT3, FLT4, FRK, FYN, GAK, GRK1, GRK2, GRK3, GRK4, GRK5, GRK6, GRK7, GSK3A, GSK3B, GUCY2C, GUCY2D, GUCY2F, HASPIN, HCK, HIPK1, HIPK2, HIPK3, HIPK4, HUNK, IGF1R, IKBKB, IKBKE, ILK, INSR, INSRR, IRAK1, IRAK2, IRAK3, IRAK4, ITK, KALRN, KDR, KIT, KSR1, KSR2, LATS1, LATS2, LCK, LIMK1, LIMK2, LMTK1, LMTK2, LMTK3, LRRK1, LRRK2, LTK, LYN, MAK, MAP2K1, MAP2K2, MAP2K3, MAP2K4, MAP2K5, MAP2K6, MAP2K7, MAP3K1, MAP3K10, MAP3K11, MAP3K12, MAP3K13, MAP3K14, MAP3K15, MAP3K19, MAP3K2, MAP3K20, MAP3K21, MAP3K3, MAP3K4, MAP3K5, MAP3K6, MAP3K7, MAP3K8, MAP3K9, MAP4K1, MAP4K2, MAP4K3, MAP4K4, MAP4K5, MAPK1, MAPK10, MAPK11, MAPK12, MAPK13, MAPK14, MAPK15, MAPK3, MAPK4, MAPK6, MAPK7, MAPK8, MAPK9, MAPKAPK2, MAPKAPK3, MAPKAPK5, MARK1, MARK2, MARK3, MARK4, MAST1, MAST2, MAST3, MAST4, MATK, MELK, MERTK, MET, MINK1, MKNK1, MKNK2, MLKL, MOK, MOS, MST1R, MUSK, MYLK, MYLK2, MYLK3, MYLK4, MYO3A, MYO3B, NEK1, NEK10, NEK11, NEK2, NEK3, NEK4, NEK5, NEK6, NEK7, NEK8, NEK9, NIM1K, NLK, NPR1, NPR2, NRBP1, NRBP2, NRK, NTRK1, NTRK2, NTRK3, NUAK1, NUAK2, OXSR1, PAK1, PAK2, PAK3, PAK4, PAK5, PAK6, PAN3, PASK, PBK, PDGFRA, PDGFRB, PDIK1L, PDPK1, PHKG1, PHKG2, PIK3R4, PIM1, PIM2, PIM3, PKDCC, PKMYT1, PKN1, PKN2, PKN3, PLK1, PLK2, PLK3, PLK4, PNCK, PRKAA1, PRKAA2, PRKACA, PRKACB, PRKACG, PRKCA, PRKCB, PRKCD, PRKCE, PRKCG, PRKCH, PRKCI, PRKCQ, PRKCZ, PRKD1, PRKD2, PRKD3, PRKG1, PRKG2, PRKX, PRP4K, PSKH1, PSKH2, PTK2, PTK2B, PTK6, PTK7, RAF1, RET, RIPK1, RIPK2, RIPK3, RIPK4, RNASEL, ROCK1, ROCK2, ROR1, ROR2, ROS1, RPS6KB1, RPS6KB2, RPS6KC1, RPS6KL1, RSKR, RYK, SBK1, SBK2, SBK3, SCYL1, SCYL2, SGK1, SGK2, SGK3, SIK1, SIK2, SIK3, SLK, SNRK, SRC, SRMS, SRPK1, SRPK2, SRPK3, STK10, STK11, STK16, STK17A, STK17B, STK24, STK25, STK26, STK3, STK32A, STK32B, STK32C, STK33, STK35, STK36, STK38, STK38L, STK39, STK4, STK40, STKLD1, STRADA, STRADB, STYK1, SYK, TAOK1, TAOK2, TAOK3, TBK1, TEC, TEK, TESK1, TESK2, TEX14, TGFBR1, TGFBR2, TIE1, TLK1, TLK2, TNIK, TNK1, TNK2, TNNI3K, TP53RK, TRIB1, TRIB2, TRIB3, TRIO, TSSK1B, TSSK2, TSSK3, TSSK4, TSSK6, TTBK1, TTBK2, TTK, TTN, TXK, TYRO3, UHMK1, ULK1, ULK2, ULK3, ULK4, VRK1, VRK2, VRK3, WEE1, WEE2, WNK1, WNK2, WNK3, WNK4, YES1, ZAP70

Column: pcbi.1012302.s012.xlsx-128MSA_Models-Kinase; pcbi.1012302.s012.xlsx-32MSA_Models-Kinase; pcbi.1012302.s012.xlsx-16MSA_Models-Kinase; pcbi.1012302.s012.xlsx-8MSA_Models-Kinase; pcbi.1012302.s012.xlsx-4MSA_Models-Kinase; and 1 more
Genes (457): AAK1, ABL1, ABL2, ACVR1, ACVR1B, ACVR1C, ACVR2A, ACVR2B, ACVRL1, AKT1, AKT2, AKT3, ALK, AMHR2, ANKK1, ARAF, AURKA, AURKB, AURKC, AXL, BLK, BMP2K, BMPR1A, BMPR1B, BMPR2, BMX, BRAF, BRSK1, BRSK2, BTK, BUB1, BUB1B, CAMK1, CAMK1D, CAMK1G, CAMK2A, CAMK2B, CAMK2D, CAMK2G, CAMK4, CAMKK1, CAMKK2, CAMKV, CASK, CDC42BPA, CDC42BPB, CDC42BPG, CDC7, CDK1, CDK10, CDK11A, CDK11B, CDK12, CDK13, CDK14, CDK15, CDK16, CDK17, CDK18, CDK19, CDK2, CDK20, CDK3, CDK4, CDK5, CDK6, CDK7, CDK8, CDK9, CDKL1, CDKL2, CDKL3, CDKL4, CDKL5, CHEK1, CHEK2, CHUK, CILK1, CIT, CLK1, CLK2, CLK3, CLK4, CSF1R, CSK, CSNK1A1, CSNK1A1L, CSNK1D, CSNK1E, CSNK1G1, CSNK1G2, CSNK1G3, CSNK2A1, CSNK2A2, CSNK2A3, DAPK1, DAPK2, DAPK3, DCLK1, DCLK2, DCLK3, DDR1, DDR2, DMPK, DSTYK, DYRK1A, DYRK1B, DYRK2, DYRK3, DYRK4, EGFR, EIF2AK2, EIF2AK3, EPHA1, EPHA10, EPHA2, EPHA3, EPHA4, EPHA5, EPHA6, EPHA7, EPHA8, EPHB1, EPHB2, EPHB3, EPHB4, EPHB6, ERBB2, ERBB3, ERBB4, ERN1, ERN2, FER, FES, FGFR1, FGFR2, FGFR3, FGFR4, FGR, FLT1, FLT3, FLT4, FRK, FYN, GAK, GRK1, GRK2, GRK3, GRK4, GRK5, GRK6, GRK7, GSK3A, GSK3B, GUCY2C, GUCY2D, GUCY2F, HASPIN, HCK, HIPK1, HIPK2, HIPK3, HIPK4, HUNK, IGF1R, IKBKB, IKBKE, ILK, INSR, INSRR, IRAK1, IRAK2, IRAK3, IRAK4, ITK, KALRN, KDR, KIT, KSR1, KSR2, LATS1, LATS2, LCK, LIMK1, LIMK2, LMTK1, LMTK2, LMTK3, LRRK1, LRRK2, LTK, LYN, MAK, MAP2K1, MAP2K2, MAP2K3, MAP2K4, MAP2K5, MAP2K6, MAP2K7, MAP3K1, MAP3K10, MAP3K11, MAP3K12, MAP3K13, MAP3K14, MAP3K15, MAP3K19, MAP3K2, MAP3K20, MAP3K21, MAP3K3, MAP3K4, MAP3K5, MAP3K6, MAP3K7, MAP3K8, MAP3K9, MAP4K1, MAP4K2, MAP4K3, MAP4K4, MAP4K5, MAPK1, MAPK10, MAPK11, MAPK12, MAPK13, MAPK14, MAPK15, MAPK3, MAPK4, MAPK6, MAPK7, MAPK8, MAPK9, MAPKAPK2, MAPKAPK3, MAPKAPK5, MARK1, MARK2, MARK3, MARK4, MAST1, MAST2, MAST3, MAST4, MASTL, MATK, MELK, MERTK, MET, MINK1, MKNK1, MKNK2, MLKL, MOK, MOS, MST1R, MUSK, MYLK, MYLK2, MYLK3, MYLK4, MYO3A, MYO3B, NEK1, NEK10, NEK11, NEK2, NEK3, NEK4, NEK5, NEK6, NEK7, NEK8, NEK9, NIM1K, NLK, NPR1, NPR2, NRBP1, NRBP2, NRK, NTRK1, NTRK2, NTRK3, NUAK1, NUAK2, OXSR1, PAK1, PAK2, PAK3, PAK4, PAK5, PAK6, PAN3, PASK, PBK, PDGFRA, PDGFRB, PDIK1L, PDPK1, PHKG1, PHKG2, PIK3R4, PIM1, PIM2, PIM3, PKDCC, PKMYT1, PKN1, PKN2, PKN3, PLK1, PLK2, PLK3, PLK4, PNCK, PRKAA1, PRKAA2, PRKACA, PRKACB, PRKACG, PRKCA, PRKCB, PRKCD, PRKCE, PRKCG, PRKCH, PRKCI, PRKCQ, PRKCZ, PRKD1, PRKD2, PRKD3, PRKG1, PRKG2, PRKX, PRP4K, PSKH1, PSKH2, PTK2, PTK2B, PTK6, PTK7, RAF1, RET, RIPK1, RIPK2, RIPK3, RIPK4, RNASEL, ROCK1, ROCK2, ROR1, ROR2, ROS1, RPS6KB1, RPS6KB2, RPS6KC1, RPS6KL1, RSKR, RYK, SBK1, SBK2, SBK3, SCYL1, SCYL2, SGK1, SGK2, SGK3, SIK1, SIK2, SIK3, SLK, SNRK, SRC, SRMS, SRPK1, SRPK2, SRPK3, STK10, STK11, STK16, STK17A, STK17B, STK24, STK25, STK26, STK3, STK32A, STK32B, STK32C, STK33, STK35, STK36, STK38, STK38L, STK39, STK4, STK40, STKLD1, STRADA, STRADB, STYK1, SYK, TAOK1, TAOK2, TAOK3, TBK1, TEC, TEK, TESK1, TESK2, TEX14, TGFBR1, TGFBR2, TIE1, TLK1, TLK2, TNIK, TNK1, TNK2, TNNI3K, TP53RK, TRIB1, TRIB2, TRIB3, TRIO, TSSK1B, TSSK2, TSSK3, TSSK4, TSSK6, TTBK1, TTBK2, TTK, TTN, TXK, TYRO3, UHMK1, ULK1, ULK2, ULK3, ULK4, VRK1, VRK2, VRK3, WEE1, WEE2, WNK1, WNK2, WNK3, WNK4, YES1, ZAP70
